Paper: PMC11070440
Gene lists read by software from the paper's tables and supplementary files (Rummagene). Names were converted to human gene symbols, whatever the organism studied; row order is not kept.

Column: CTM2-14-e1679-s001.docx-1-Unnamed_0
Genes (24): SELENOI ACLY GLUD2 GOT2 PIK3CB ATF6 PIK3CD PIK3CG PIK3R2 GPT PSAT1 FASN PIK3R1 GLUD1 SLC7A11 GPT2 GOT1 PIK3R3 ERN1 DGAT1 PIK3CA EIF2AK3 CHPT1 PIK3R4

Column: CTM2-14-e1679-s003.docx-15-cellsiGPT2_CSE_vs_cellsiGPT2
Genes (37): DNAJB13 AKR1C2 GPD1 HMOX1 ODAD1 CCDC85A CADM2 AMBP CAVIN2 PDE8B OPCML CXCL10 ANKRD55 SAA2-SAA4 GPR88 ADGRG5 EID3 ISLR OPRD1 NIBAN3 NAT2 SP9 AKR1C1 FUT2 MYL11 HSH2D ZNF709 FSTL4 ACTG2 GBP6 MMP3 DLGAP1 ICA1 CHRNA1 LRG1 DKK2 CPZ

Column: CTM2-14-e1679-s003.docx-18-Abbreviation
Genes (24): SLC44A1 LPIN2 GPAM CSNK2A1 SLC44A3 PSAT1 ACLY PCTP GK CHKA GLUD1 CHPT1 PPP1CC ACHE PLA2G4D SLC7A11 STARD10 PNPLA4 PRKACA DGAT1 SELENOI PCYT2 GPT CHKB
